Gene lists read by software from the paper's tables and supplementary files (Rummagene). Names were converted to human gene symbols, whatever the organism studied; row order is not kept.

Genes (5): RPS13 RPS15 RPS16 RPS17 RPS18
Column: molecules-24-01521.nxml--No_2
Caption: Samples of G. elata tuber from different producing areas were collected, as shown in **Table 8**  The information of G. elata tubers from different producing areasS12S13S14S15S16S17S18S19S20S21

Paper: PMC6515102
